Paper: PMC4768675
Gene lists read by software from the paper's tables and supplementary files (Rummagene). Names were converted to human gene symbols, whatever the organism studied; row order is not kept.

Column: peerj-04-1616-s011.xlsx-Hoja1-Gene
Caption: Wnt sequences to guide homology prediction for Wnt sequences in the O. faveolata transcriptome (**Supplemental Information 11**)  Components of the Wnt signaling pathway present in the O. faveolata transcriptome reported in the present investigation.O. faveolata components were identified by BLASTp alignments to human components of the KEGG Wnt pathway  Click here for additional data file
Genes (55): APC, AXIN1, BAMBI, BTRC, CCND1, CER1, CHD8, CNBP, CTBP1, CUL1, CXXC4, DAAM1, DKK1, DVL1, DVL2, DVL3, EP300, FAM3C, FBXW11, FOSL1, FRAT1, FRAT2, FZD1, FZD10, FZD2, GPC4, GSK3B, JUN, LEF1, LRP5, MMP7, MYC, NKD1, NKD2, NLK, NT5C3A, PLCB1, PORCN, PPARD, PRKX, RAC1, RBX1, RHOA, ROCK2, SENP2, SFRP1, SIAH1, SKP1, SMAD3, SMAD4, SOST, SOX17, TCF7, TP53, WIF1
